Paper: PMC12824887
Source: Rummagene, which extracts columns of genes from supplementary tables. Genes are given as human symbols even where the study used another organism, and not in the table's order.

Column: tjg-37-1-75.nxml-Table_1-Gene
Genes (10): AGFG1, CXCL9, FTCD, GAPDH, IL7R, IQGAP3, MYO1E, POF1B, S100A9, SPINK1
